Gene lists read by software from the paper's tables and supplementary files (Rummagene). Names were converted to human gene symbols, whatever the organism studied; row order is not kept.

Genes (22): ANGPTL4 BRCA2 CCNB1 CCND1 CDC20 CDC25B CDC45 CDKN1A E2F1 EEF1A1 FANCA FANCI MCM2 MCM3 MCM4 MCM5 MCM6 MCM7 PPARA PPARD PPARG RPL27
Column: FSB2-38-e70212.nxml-TABLE_1-Primer

Paper: PMC11610672
